Paper: PMC3401908
Gene lists read by software from the paper's tables and supplementary files (Rummagene). Names were converted to human gene symbols, whatever the organism studied; row order is not kept.

Column: all0067-0858.nxml--Unnamed_0
Caption: MC progenitors (Figure 1B). As assessed by ICC, NI-1 cells expressed tryptase (Figure 1C, **Table 3**)  Characteristics of cell linesDiameter, size (μM)Histamine (pg/cell)Kit mutation statusImmunocytochemistryCD2CD25CD34CD117/KitHDCChymaseTryptaseFlow cytometryCD9CD30CD44CD54CD58CD62ECD62LCD62PCD63CD162
Genes (13): CD2, CD34, CD44, CD58, CD63, CD9, HDC, ICAM1, SELE, SELL, SELP, SELPLG, TNFRSF8

Column: all0067-0858.pdf-3-CD9
Genes (8): CD44, CD58, CD63, ICAM1, SELE, SELL, SELP, TNFRSF8
